Source: Rummagene, which extracts columns of genes from supplementary tables. Genes are given as human symbols even where the study used another organism, and not in the table's order.

Genes (244): ABHD15 ACHE ADAM23 ADAM28 ADAMTS12 ADAMTSL4 ADAMTSL5 ADM AGRN AGT ANGPTL1 ANGPTL4 APOD APOE APOL1 ASPN B2M BDNF BMP2 BMPER C1QTNF1 C2orf66 C3 C5orf46 C7 CBLN3 CCL2 CCL5 CCL7 CD59 CDCP1 CEACAM1 CFH CGA CGREF1 CILP2 CLCA2 CLCF1 CLU COL10A1 COL15A1 COL4A5 COL4A6 COL6A1 COL8A1 COMP CPA4 CPE CPXM2 CREG1 CRLF1 CRTAP CST3 CTF1 CXCL1 CXCL14 CXCL16 CXCL2 CXCL8 DDRGK1 DEAF1 DPP4 EBI3 EDEM2 EDIL3 EDN1 EGF EGFL7 EMCN EPGN EREG ESM1 F8 FAM180A FAM20C FAM3C FBLN1 FCGBP FGF7 FJX1 FMOD FN1 FOLR3 GAL GAS6 GDF11 GDF15 GDF5 GDNF GNPTG GPX3 GRN HAPLN1 HBEGF HTRA1 HYAL3 IGFBP2 IGFBP3 IGFBP4 IGFBP5 IGFBP6 IGFBP7 IL11 IL18 IL1A IL1B IL33 IL4R IL6 INHBB ISG15 ISM1 ITFG1 KISS1 LAMA3 LAMA4 LAMC1 LAMC2 LEP LEPR LGALS3BP LGALS9 LIF LIPG LIPH LOX LOXL4 LRP8 LRRC17 LTBP1 LTBP3 LYNX1 MAMDC2 MAN2B2 MFAP5 MFGE8 MMP1 MMP12 MMP16 MMP24 MMP3 MMRN2 MR1 MUC1 MUC13 MUC19 MUC20 NBL1 NFKB1 NRG1 NTN1 NUCB2 PAM PAMR1 PAPPA PAPPA2 PCDH15 PCOLCE2 PCSK5 PDCD1LG2 PDGFRL PDZD2 PENK PGF PLA2G12A PLA2G15 PLAT PLAU PLTP PLXNB1 PRDX4 PRELP PRG4 PRLR PRSS3 PSG1 PSG2 PSG6 PSG9 PVR QSOX1 RBP4 RELN REN SAA1 SCG2 SCG5 SCUBE3 SDF2 SECTM1 SEMA3A SEMA3C SEMA3E SERPINA9 SERPINB2 SERPINE1 SERPINE2 SERPINF1 SERPING1 SERPINI1 SFRP1 SFRP2 SFRP4 SHBG SLIT3 SMIM29 SOD3 SPINT1 SPOCK1 SPP1 SRGN SRPX2 STC1 STC2 STX1A SVEP1 TFPI TFPI2 TG TGFA TGFB2 TGFBI THSD1 TIMP1 TIMP3 TLL2 TNC TNFSF13 TNFSF15 TNR TNXB TSKU ULBP2 USH2A VCAN VEGFA VEGFC VGF VWCE WNT11 WNT16 WNT5B WNT9A XDH
Column: EMBJ-41-e108946-s005.xlsx-Ranked_SASP_genes-Unnamed_0
Caption: differentially regulated or even downregulated during CDK4/6i‐induced senescence (Fig 3C and D and Table **EV2**)  Table EV2  Click here for additional data file

Genes (243): ABHD15 ACHE ADAM23 ADAM28 ADAMTS12 ADAMTSL4 ADAMTSL5 ADM AGRN AGT ANGPTL1 ANGPTL4 APOD APOE APOL1 ASPN B2M BDNF BMP2 BMPER C1QTNF1 C2orf66 C3 C5orf46 C7 CBLN3 CCL2 CCL5 CCL7 CD59 CDCP1 CEACAM1 CFH CGA CGREF1 CILP2 CLCA2 CLCF1 CLU COL10A1 COL15A1 COL4A5 COL4A6 COL6A1 COL8A1 COMP CPA4 CPE CPXM2 CREG1 CRLF1 CRTAP CST3 CTF1 CXCL1 CXCL14 CXCL16 CXCL2 CXCL8 DDRGK1 DEAF1 DPP4 EBI3 EDEM2 EDIL3 EDN1 EGF EGFL7 EMCN EPGN EREG ESM1 F8 FAM180A FAM20C FAM3C FBLN1 FCGBP FGF7 FJX1 FMOD FN1 FOLR3 GAL GAS6 GDF11 GDF15 GDF5 GDNF GNPTG GPX3 GRN HAPLN1 HBEGF HTRA1 HYAL3 IGFBP2 IGFBP3 IGFBP4 IGFBP5 IGFBP6 IGFBP7 IL11 IL18 IL1A IL1B IL33 IL4R IL6 INHBB ISG15 ISM1 ITFG1 KISS1 LAMA3 LAMA4 LAMC1 LAMC2 LEP LEPR LGALS3BP LGALS9 LIF LIPG LIPH LOX LOXL4 LRP8 LRRC17 LTBP1 LTBP3 LYNX1 MAMDC2 MAN2B2 MFAP5 MFGE8 MMP1 MMP12 MMP16 MMP24 MMP3 MMRN2 MR1 MUC1 MUC13 MUC19 MUC20 NBL1 NRG1 NTN1 NUCB2 PAM PAMR1 PAPPA PAPPA2 PCDH15 PCOLCE2 PCSK5 PDCD1LG2 PDGFRL PDZD2 PENK PGF PLA2G12A PLA2G15 PLAT PLAU PLTP PLXNB1 PRDX4 PRELP PRG4 PRLR PRSS3 PSG1 PSG2 PSG6 PSG9 PVR QSOX1 RBP4 RELN REN SAA1 SCG2 SCG5 SCUBE3 SDF2 SECTM1 SEMA3A SEMA3C SEMA3E SERPINA9 SERPINB2 SERPINE1 SERPINE2 SERPINF1 SERPING1 SERPINI1 SFRP1 SFRP2 SFRP4 SHBG SLIT3 SMIM29 SOD3 SPINT1 SPOCK1 SPP1 SRGN SRPX2 STC1 STC2 STX1A SVEP1 TFPI TFPI2 TG TGFA TGFB2 TGFBI THSD1 TIMP1 TIMP3 TLL2 TNC TNFSF13 TNFSF15 TNR TNXB TSKU ULBP2 USH2A VCAN VEGFA VEGFC VGF VWCE WNT11 WNT16 WNT5B WNT9A XDH
Column: EMBJ-41-e108946-s005.xlsx-Ranked_SASP_genes-Unnamed_3
Caption: differentially regulated or even downregulated during CDK4/6i‐induced senescence (Fig 3C and D and Table **EV2**)  Table EV2  Click here for additional data file

Paper: PMC8922251
